Gene lists read by software from the paper's tables and supplementary files (Rummagene). Names were converted to human gene symbols, whatever the organism studied; row order is not kept.

Genes (10): ATF6, CAT, CYBB, DDIT3, NOX1, NOX4, PPP1R15A, SOD1, XBP1, ZC3H12A
Column: pone.0212782.s002.docx-0-Gene
Caption: SYBR Green Master (Rox) (Roche Molecular Biochemicals, Mannheim, Germany) was performed using specific primers (**S1 Table**)  Primers for real time qPCR analysis.(DOCX)  Click here for additional data file

Paper: PMC6386316
